Paper: PMC7118831
Source: Rummagene, which extracts columns of genes from supplementary tables. Genes are given as human symbols even where the study used another organism, and not in the table's order.

Column: 12920_2020_Article_684.nxml--Gene
Caption: Table **1**  Summary of the Most Significant Genes in the GAIN Schizophrenia Data AnalysisFAM69ANUDT12RPL5HPGDSSMARCAD1GTF2A1NRN1LCERCAMSLC35A5STRA13ESRP2LCATKIAA1024L
Genes (12): CERCAM, DIPK1A, ESRP2, GTF2A1, HPGDS, LCAT, MINAR2, NRN1L, NUDT12, RPL5, SLC35A5, SMARCAD1
